Gene lists read by software from the paper's tables and supplementary files (Rummagene). Names were converted to human gene symbols, whatever the organism studied; row order is not kept.

Genes (6): ANXA1, CCL5, CSF2, GAPDH, IL6, NF1
Column: 11658_2025_712_MOESM1_ESM.docx-1-Unnamed_0

Paper: PMC11955112
